Source: Rummagene, which extracts columns of genes from supplementary tables. Genes are given as human symbols even where the study used another organism, and not in the table's order.

Genes (10): C16orf96, FPR1, IFNL3, MYO1F, NFIX, NOTCH3, RELN, SBK2, SCRIB, SERPINA3
Column: JEM_20231359_TableS5.docx-0-Mutation_Gene

Genes (21): A2M, APOE, DLG4, DLL1, DLL3, DLL4, GNAI1, GNG2, IL10RB, IL20RB, ITGA3, ITGB1, KLK3, MAML2, MYO1C, NFIA, NFIC, PTPRM, SLC1A3, SLC38A11, VLDLR
Column: JEM_20231359_TableS5.docx-0-Protein-interacting_gene

Genes (78): ADAM19, ADAMTS7, ADAMTSL2, AGR2, AKAP12, AKR1B1, AKR1C3, AMOTL1, APCDD1, ATP9A, CACNA1E, CADM1, CALD1, CAPN9, CNN3, CST5, DACT1, DOCK4, DPYSL3, DRAM1, DUSP3, ENTPD2, EPHA4, FAM171B, FER1L6, FGF20, FKTN, FLG, FN1, GNG2, HAS2, HOXB2, IFIT1, IFIT2, IFIT3, IGFL2, IL17RD, KLK1, KRT6B, L1CAM, LEF1, MAN1A1, MAP2, MDM2, MMP2, MUC2, MYH7B, NELL2, NGFR, NOXA1, NTRK2, OTULINL, PIGR, PLLP, PMEPA1, PON2, PRCP, RAB30, RASL11A, REG4, RGL1, RNASE4, RORA, S100A14, SEMA3A, SERPINA1, SERPINE1, SERPINI1, SLC22A23, TCF4, TGFB2, TGFBI, TMEM141, TNC, TNFRSF11B, UGT1A10, UGT1A7, ZNF165
Column: JEM_20231359_DataS2.xlsx-Share_DE-ID; JEM_20231359_DataS2.xlsx-Share_DE-SYMBOL; JEM_20231359_DataS2.xlsx-Share_DE-ID_1; JEM_20231359_DataS2.xlsx-Share_DE-SYMBOL_1; JEM_20231359_DataS2.xlsx-Share_DE_gene-SYMBOL

Paper: PMC10949939
